Paper: PMC9768497 (part 7 of 8)
Gene lists read by software from the paper's tables and supplementary files (Rummagene). Names were converted to human gene symbols, whatever the organism studied; row order is not kept.

Column: Table1.xlsx-S6-Unnamed_2
Caption: Click here for additional data file
Genes (1090): SCO2, ACYP1, HPX, EPB41L4A, CCDC137, SLC26A4, YKT6, TWF2, RASL10A, RPS20, ZFAND5, SQSTM1, LGALS9, CSTF3, MTHFD2L, CEND1, PJA1, NSUN2, AFG2B, SQLE, TRAPPC5, UQCC4, GDF9, COMMD5, RAB33A, KRT81, HCN4, CETP, VDR, SPRY1, NOD1, LAT2, MIS12, PDK4, PRELID1, RIPOR2, METAP2, LYAR, GATA3, TTC23L, STRA6, FBXO44, B4GALNT3, ZFP36, NIPA2, TMEM258, CNKSR1, MSH4, IL20RB, SETD9, PDRG1, TMEM18, GLRX3, ZBTB46, MAPK8IP2, S100A2, RNF168, F2, NLGN3, DDN, PPAT, GRPEL2, RABGEF1, UBC, GLIS2, SERPINA1, AP4S1, S100A10, DLX3, NICOL1, ATF4, SLC39A14, SOX30, ZNF596, SLC66A2, ZNF511, SLC16A1, MCF2L2, PLA2G4C, NUTM2B, RFLNA, GSDME, NUP210L, CTSW, PDXP, GLP2R, CACHD1, GALNTL6, KIF17, ZNF706, GPRIN3, SLC45A2, KCNK3, MAD2L1BP, SYNE3, INKA1, PRDM11, SLC7A11, PRDM8, C5AR1, IL12RB2, ACTC1, RSPH9, PXDC1, NAV3, OGFR, PFDN2, PKD1L1, CCDC38, HMGA2, LPAR5, ZNF317, MAGOH, PRELP, HINT1, TYMP, VDAC2, COPRS, JADE2, ZNF263, CLTB, H3-3B, NKRF, CTXND1, NAALAD2, POLR2I, PLB1, TXNDC17, RAB3A, SNX18, MSL2, TMEM119, C4A, SNCG, GPR68, S100A11, ALDOB, TIGD3, NME2, CCDC85B, ST8SIA1, DLL1, AP1S1, ACSBG1, GPR35, KCNN1, HRH1, RYBP, GRIN2C, ROM1, TULP1, RPL8, C6orf52, SLC31A2, PSD, NIP7, PTK6, IL21R, ZNF503, RIN2, SPMIP6, PODXL2, SEMA4A, RPF1, ALDH1B1, MRPL12, CNBP, CD70, PRLR, LY6G6C, COX8A, UBE2M, NPPB, SHISA7, MARS2, DRD4, SHB, FADS3, USE1, JCAD, KLHL35, DUSP8, PNLDC1, CD38, CTU1, IL11, NUDT19, MACIR, ATOH7, ZBTB21, ZNF710, LRFN5, SELENOS, EDN1, CDC14A, NRXN1, TP53RK, RBM22, H1-4, FSTL3, FHDC1, GPAT3, IER2, COX6A1, POLR2K, RHOD, FOXL1, TTYH2, COL15A1, SRP19, ADORA1, KCNS1, NRP2, SLC19A2, KRT10, SRXN1, B4GALNT2, CRTAC1, USP1, REM2, CHMP4B, RSL1D1, ATP10B, NME1, MOCS3, SMCO4, THAP1, FOXD4L1, CCDC121, RSPH4A, P2RY11, ZACN, CEBPZ, AQP3, CLDN15, ZNF394, CGB8, SLC35C1, ABCC3, ZNF274, CFAP43, SRP68, RRP1, RPRD1B, CLP1, BCL2L15, LKAAEAR1, MTFP1, SPNS3, EIF4A1, MYOZ3, PTGER2, AMZ1, RPL38, ISG20, NAGS, XKRX, GREM1, TRIP6, ATP6V1C2, TUFT1, SYNE4, MYLK3, FJX1, RELB, MROH6, C1orf122, SLC34A3, CUBN, HNRNPAB, HES6, BFSP1, PLCH2, POLR3F, TNIP1, TSLP, COL5A3, CSRNP1, IER5L, CAVIN4, ALOX5AP, EIF1AX, CYP51A1, FASTKD5, GFPT2, CEP95, CDCA4, LRRC37A3, NEB, MAGEH1, CLU, ARMC5, TUSC1, ETS2, F12, DNAH10, NOP2, PLEKHO2, SAC3D1, HSPB1, FOXD1, RAB5IF, NDUFAF5, AAR2, INTS6L, ARPC5L, GPR158, TBC1D3G, EMC6, NSUN5, RUNDC3A, HSPH1, SMOX, MAPK13, MICALL2, NDUFAF4, RPS28, SLC25A32, UTP14A, RNF44, BATF2, MUC12, CFB, SDHAF2, ALB, TUBB3, ITPA, DIO1, KANSL2, TWNK, TNFRSF1B, KCP, ACTRT3, GABRR2, CCDC9, LGALS4, TMEM52B, UBE2J2, HTRA3, CXCL1, ERRFI1, EIF1, MMP25, CRB2, POLR3K, ALKBH2, CYP27B1, SLC22A1, CDKN1C, SPON1, KLK14, DGKI, LILRA6, MRPL18, WDR38, RABGGTB, PHAX, ZNF425, MED10, RHOV, RSL24D1, LAMA2, NDUFAF2, TREX2, MMRN2, ARFGAP1, KLF16, MAGEA3, ATP5ME, HS3ST3B1, RPS10, STEAP1B, HNRNPF, TMSB15B, ENO3, DBR1, NODAL, PIM2, PPP1R3F, MZT2A, RAMP1, PLPP4, TOB1, GPS2, SDE2, LY6E, GABPB1, H4C9, CCNG1, GPX3, STK32C, CFAP53, SNAI1, POLD4, TMEM217, TFAM, NGDN, MXRA8, NOG, RHOBTB2, MED17, HGFAC, ABAT, ZNF316, RRP15, ATAD3B, KCNS3, ZNF26, COA8, EGR1, ALPK3, PALM2AKAP2, GPR37L1, SPMIP1, JMJD7, RPL30, ASB5, IFI6, ETV2, CITED4, LEAP2, ROMO1, FAM131A, H2BC5, TNFRSF12A, B3GNT4, NFKBIA, CHIC2, ITGA2B, LPIN1, LSM6, PLPP3, EFNA1, ADSS1, XBP1, MED26, RPL24, SIRT6, THAP2, MTF1, ZNF256, UQCC5, TRIM8, HMGCS1, TM4SF19, C18orf32, BAMBI, DHDH, ITPRIPL2, COPS9, RPL36A, PHKG1, H2AJ, GPR143, MPHOSPH10, ALDH8A1, GTF2B, HSPB6, TFB2M, MOCOS, RAE1, SAP18, PTGER4, FAM222A, SLC43A3, RPLP1, NCR3LG1, SH3TC1, NIFK, STBD1, AGAP3, ZNF850, CIMAP1B, FGFR4, LRRC66, MYC, QRFP, GNB2, FBXO31, RGS3, TRIM21, RPS3, NOLC1, RRP9, TDRD12, TOLLIP, FBXL14, TYRP1, LSMEM1, LY6G5C, MATN4, LRRC56, IL18R1, ACRBP, LIMS1, KCTD15, OPRD1, E2F3, GNRH2, ZNF418, RNF4, CCDC183, NTNG2, SCARF1, SDCBP2, PIM1, FES, NKX6-1, GPBAR1, POLR1H, NPY1R, SLC9A5, ICAM1, IDI1, GCNA, ASB1, RPL26, RBM15, RGS20, PUS1, TMEM11, ATP6V0B, CPSF4, SLC27A5, RP9, GPR61, RCE1, MYH15, PPAN, MAP7D2, GNG10, MTTP, ATP6V0C, ZC3H12A, RPL37, FRS3, SPNS2, TMEM88, UTP3, UBAP1L, DDIT3, OPRL1, SPTB, C1orf162, TOR1A, SPACDR, PALD1, TNFSF13, ETV4, P4HA2, HCCS, ADORA2A, TNFAIP8, TAS1R3, NUTM2D, SOX4, RHBDF2, ZNF773, EBI3, NKX2-6, PANO1, NKPD1, MRPS24, PIWIL2, ANGPTL2, SH3TC2, SFT2D1, ZG16B, CABP7, CRAMP1, BTN1A1, UPK1A, FEM1A, MRPL32, PMEPA1, S100A3, BTF3, ELK3, ZNF513, NUAK1, MZT2B, RDH12, TEX29, LEMD3, PANK2, CIAO2B, HS3ST3A1, POLR1C, CSNK2B, FAM53B, NXT1, AVIL, NAB2, SYBU, DNAH17, DBNDD2, RAP1B, NDUFA11, SELPLG, EIF4A3, JUNB, PITHD1, UBL4A, AIRIM, KAZALD1, ACBD3, UBL5, ZNF140, SYPL1, MAGEA6, TSC22D3, LBHD1, LRRC8E, CITED2, RPS12, KRT86, ANG, LRFN4, ADTRP, PHPT1, SCUBE2, CORO2B, POLR2H, RNF32, NBL1, LSM7, UBB, TP53I13, NETO1, GAR1, SLC25A22, RRH, ATP2A1, SPOCK2, LY6K, DNTTIP2, SCRT1, TLX3, VCPKMT, MISP, BACC1, MFNG, S100A6, SLC2A5, DEF6, TAF4B, PNO1, GOLT1B, DNAJB1, DBH, CYLD, KHK, SLC5A2, CYC1, SCAND3, MEX3D, POLR2A, ZNF622, CCDC86, NFKB1, RPL31, MYLK4, VKORC1, PIWIL4, TPRN, PYURF, MAX, POP7, DNAJB9, NEUROG2, GNL2, SIAH2, GTPBP4, WDR74, CLCF1, RFTN1, STK10, SYN1, EIF6, ZC3H12D, SLCO4A1, SNRPB, GNA11, ID2, SLC37A2, SLC15A3, MYLIP, TBCA, ZCCHC3, RRS1, C1QTNF1, RBM15B, ITGA10, IQCN, ANXA8L1, MRNIP, NET1, ZNF670, S100A14, AVPR2, CFP, SRSF7, TEKT2, N4BP2L1, KREMEN2, IMP4, CYCS, HAPSTR1, PDF, RCSD1, MAP1LC3B2, CCDC59, HLA-DOB, FAM241B, TIMM13, LHX1, TBPL1, NHLH1, SSC4D, RARA, KCTD5, CLDN16, NOP58, TMEM238, SUPV3L1, NOL3, FAM228B, CDV3, TTC9B, NDUFB2, SLC10A1, FRAT2, CARD19, PROX1, SELENOK, EEF1AKMT1, PRPF39, EIF3M, EIF5, PTRH2, ZFAND2A, ELOC, FBRSL1, AEBP1, NUDT8, PBX1, MRPL52, IRX3, GFAP, MPIG6B, CALM1, STAB1, FKRP, TMEM87A, PPIB, LCK, RPRML, CCDC62, DKC1, FHL2, FDX1, SOWAHD, MIDN, NDUFA12, RND1, LRRC73, GSKIP, GNA13, DOK2, LRIT3, STC2, CD200R1, KLF2, WDR86, DTX2, BAIAP3, UBIAD1, PROCA1, STKLD1, HGD, YDJC, ZMYND19, MLF2, MYDGF, ADAP1, LCP1, NUDT10, EFCAB12, HSPA1L, SEC14L2, BLOC1S4, POLR2L, RPS21, FAM110A, CLN8, MGAM, LDAF1, SPI1, OSGIN1, STXBP2, SLC16A11, ZBED6, AIFM3, GAS1, VWA5B2, LLPH, TNK1, MID1IP1, PRELID3A, RRP7A, PHF5A, RNF126, ISOC1, ZNF550, PPM1M, RPIA, GPR156, SLCO5A1, SINHCAF, SBSN, CFAP20, MCMDC2, QRICH2, GPR83, CFAP92, INAFM2, RNF6, TCAP, NR4A2, ATG101, GNMT, SHISA2, ASS1, LTB, C2orf76, BTK, TECTA, CCDC88B, AMMECR1L, PARD6B, PADI1, COL17A1, EDN2, RGS2, ROBO4, JSRP1, VASN, TAF7L, DCAF4L1, ATP6V1G1, PRNP, ATF1, DRC5, CDKN2AIP, GDA, SLC25A33, COX19, VSTM2L, MYH3, FAM13C, RAN, TEK, TMEM51, CDC6, HSPA12A, ZNF408, PLAC8L1, TIMP1, PBDC1, SRSF8, WNT4, ASGR1, INHBE, SNX11, PSMB10, EEF1AKMT4, FBXL12, POPDC2, EMC8, ZNF367, H2AC8, ARF6, BRPF1, AK1, TINAGL1, ENPP2, LRRC3, PTX3, GRB7, PSMA6, ISL2, PKDREJ, NLRC4, MANF, NRG4, MRC1, PLEKHD1, SH2B3, FOXO6, EVA1A, PPTC7, CDC42, FAU, TIMM8A, TAF7, PELO, LGALS3, GOLGA7B, BAAT, NFKBIB, MMP9, ADO, RNF144B, OVGP1, CDC42SE1, CLEC18B, B3GALNT1, SNRPE, CGRRF1, LBX2, KRT17, DCTPP1, COL4A6, ABCC2, CREB5, CEBPG, ESAM, RPP21, CCER2, MYO15B, MRTO4, RHBDL2, DNHD1, TSPAN31, NOP56, HSPA5, OBSCN, ZBTB2, ARL8A, LUC7L2, GFER, RAB35, HERPUD1, MEGF11, MEI1, RHOG, ZBTB43, TXN, SERPINF2, C9orf152, SRPX, SLC52A2, APOBEC3F, KTI12, DNAJA4, SOX15, NOB1, CLDND2, APOBEC3G, RPS29, AKAP17A, PTPRH, POLE4, MTLN, GSTO2, G0S2, PRSS36, PLEKHG6, TACR2, SLC16A3, KRT32, CFAP161, TICAM1, RPS19, KRTAP2-3, MAFK, SORCS2, SLC9C1, RNF139, AMIGO2, FOSL1, SLC25A28, PGBD5, USP43, BATF3, SURF6, TJP3, EMILIN2, NAA20, PCGF6, ZBTB8A, SLC25A38, TMEM243, C1orf52, GEM, TNIP2, C2, ASB3, NOP16, TENM4, CCNT1, CLK1, GARIN1B, TPH1, MYLK2, PHEX, RASSF4, SLC26A8, IL3RA, UNC13A, ZNF34, KIAA1614, FXYD5, LTBP2, DNAJB2, DNAH2, ZFYVE27, SPATA13, MGLL, PYGM, CCL20, TMEM70, NEURL3, HSPE1, OCIAD2, SLX9, NADSYN1, PML, ETV7, ZNF597, HEATR4, PSMC3IP, GSTO1, NFKBIE, HLA-DMA, ZNF787, P2RX6, ATP6V1E2, CRISPLD2, ITGB4, MAFG, IP6K2, THBS2, CHST7, SSUH2, ASPRV1, RASGRP2, NFIL3, DCUN1D5, FSD1L, DLX2, SPX, DUOX1, ADCY10, UTP23, MAP1LC3B, HES4, COL11A2, PCDH18, EGR3, NEK8, BCL6, CD14, CBX4, GADD45B, SLC7A5, CLDN23, KCNK7, CARS1, GRPEL1, NR2C2AP, PRRX2, TSPO, LRRC43, MT2A, TMEM236, TUBB2A, ZNF598, RAB33B, SPTSSA, MAP2K3, SMIM3, ALDH9A1, KCNG2, TNFRSF21, EIF1B, KDM6B, MYEOV, MCL1, LYRM1

Column: Table1.xlsx-S6-Unnamed_3
Caption: Click here for additional data file
Genes (1022): STK11IP, ERBB3, COL4A2, PPP2R3B, CUL4B, REEP1, CBX7, KCNMB4, ZMYM3, NDC1, IFT81, ENOX2, LAMB2, STIL, CIT, ZNF572, PGGHG, FIGN, BRIP1, SAMTOR, NRBP2, LRRC20, SNX14, CCDC190, SYTL3, ATP8B3, HIBADH, OIP5, GALNT7, MEIOC, COL11A1, ENTPD1, NUDT6, IL31RA, PNISR, SCN5A, PRKCA, XYLT1, IDH1, KANTR, ARHGEF25, MSRB1, ATXN1, DNAJC10, EVI2B, COPG2, HOMEZ, TFB1M, NIPAL2, DTWD2, SNX29, PRRT2, SPAG16, KIF5A, KBTBD3, FAM227B, TRHDE, EXOC6, LTBP1, PIGB, IFT80, NEXN, TROAP, ZNF599, RNF145, NAALADL2, SKA2, ABR, AMDHD2, DZIP3, TTLL1, HASPIN, GMPR, SYCP2L, NUSAP1, MFN1, CFAP69, AFG1L, CDKN1B, LRRK1, SV2A, MORN4, TCEAL1, KIF15, FANK1, SLC41A2, SKIC2, TPX2, CDH2, SYT1, KPNA2, C2orf68, SEMA6B, SPACA6, NIPSNAP2, SAMD11, ZSCAN30, LRBA, FSTL1, TSPAN19, CKAP2, WDSUB1, SPOCK3, SPAG5, FAM227A, EML6, TBC1D3D, RFX5, SACK1D, CGNL1, RUMY3, PKP3, PLA2R1, MILR1, C5orf24, ADAMTS2, METTL25, CFAP91, HLA-F, PCDHB5, KLHL22, INCENP, CPS1, CBY1, CCNB2, SUGP2, KIFC1, KIAA1328, ACBD4, LMF1, SULF1, ANP32E, CDC25B, KRT80, RSRC1, ARMC9, LIMS2, CCDC180, CEP126, RARG, REC8, NFATC4, TMEM170B, CHRDL1, SSTR1, GLT8D1, LIMK1, ADD3, AGFG2, GRIK2, SORT1, ACP6, ECHDC2, BMPER, MKKS, CNTROB, CRISPLD1, COL5A1, VPS16, BCAT1, CCBE1, COL1A1, LAMB1, ACADS, PIGK, BCAS3, KCNT2, FAM133A, FAM78B, TTC8, COG6, ARHGAP11A, FMN2, SHTN1, BUB1B, AXL, SLC35D4, GPR137C, PURG, COLEC12, KIAA0319L, TMEM67, CPPED1, ST3GAL3, FRK, STAC2, RNF141, DIAPH3, KATNIP, UGGT2, RSPH3, ACAD10, TTC23, SGO1, CFAP263, C21orf58, SLC16A2, PDK2, AP3S2, AURKB, RALGAPA2, LOX, LCTL, FAM135A, KIF20B, PHYHD1, EVI2A, PPM1B, HMGCL, PSRC1, DNAJC28, PNMA2, KIZ, PCBP3, ATXN7L1, DHX32, DPYSL3, GPALPP1, SPPL2B, MSRB3, RAB26, CDC25C, CENPF, CARD8, RUMY2, MYRF, ACCS, NIF3L1, CIP2A, PROS1, USP13, NTN4, ALCAM, PITPNM3, ARSG, COQ7, SMAD6, ERLIN2, ARNT2, RAD51B, SPA17, SHC2, ADAM9, SPTAN1, PAM, PPP3CB, COL8A1, RASGRP3, ADAMTS3, PDSS2, SGSM2, GPRC5B, ZNF395, TTK, CHST12, STEAP3, SHC3, LXN, MATN2, PPP1R9A, GRIN2A, TRIM59, FLOT2, AHCYL1, NID2, TRMT2B, APLF, BNC2, AGER, GTSE1, EFNB3, BEND7, HOOK1, CCDC169, POLG2, CEP128, TPD52, PCYT2, NECTIN2, HBP1, OLFML2B, BIVM, TRPM4, PAQR5, EPHA5, FYCO1, LMTK3, AGPAT4, CILK1, FOCAD, CENPE, RNF26, ITGA1, BTN3A3, ANXA3, NBEA, CRYZ, BORA, WDR35, CLIP3, LAYN, NCAPG, CERKL, ZNF76, ALDH3B1, MYEF2, TOP2A, CDKN3, DYSF, REPIN1, NUCKS1, OPN1SW, ABLIM3, VPS33A, CTPS2, SMIM14, COG4, FZR1, GDPD1, ORC3, HFE, CLDN18, PPP1R26, TBC1D22A, CDK1, KCTD16, OSGEPL1, TMEM143, RBMS3, LEPROT, ABCD4, IQGAP3, SPTLC3, PNPLA6, CHURC1, HSD17B4, LRRC7, DIO2, RNF207, KNSTRN, TMEM71, EME1, CXADR, TPCN1, PRR11, NDRG3, ACADSB, TRIM46, DOP1B, MPI, UBE2D4, CRADD, TACC3, CCNB1, CTC1, ARHGEF33, OR2W3, SERAC1, ZFC3H1, FIG4, LYRM7, TMEM237, ELP4, UFSP2, KIF22, NEK6, SASS6, AK5, CCDC61, ZNF839, FOXM1, TUBA1A, USP40, GNAO1, CRYGS, CRAT, NR2F2, CENPA, FKBP11, CLHC1, SPACA9, RNFT2, CEP55, DYNC2I1, SLC25A42, HDAC4, WDR62, DPY19L2, PLD1, CENPI, PBK, TTC31, ESPL1, MAPK10, KLF9, MXD3, HOXA2, CFAP44, SSC5D, GLB1L, DGLUCY, GLCCI1, ADAMTS10, PRR16, GFRA1, KIF20A, ZNF763, APOLD1, TIMELESS, CAP2, GPR155, TMTC1, PCMTD2, CRYBG1, PRKACB, ADAMTSL3, FBXO16, KCND1, LYPLAL1, ZSCAN31, CRMP1, ABTB1, PAIP2B, EXTL2, MRC2, ITGAV, TUBD1, TAB1, BBS12, ST3GAL5, CEP44, VEPH1, TTF2, MEGF8, NNMT, SLITRK5, SEMA3A, CCDC127, AK9, GPR39, LSS, IFNE, ABI3BP, RAB40A, ZNF517, ANK3, TBC1D16, GABRA3, COL18A1, RHOBTB3, CD163L1, SYT11, ST8SIA6, LTBP3, SPEF2, PHOSPHO2, PDGFRB, ASAP3, TMEM53, NCAPD2, CKAP2L, SLIT3, IFT88, CRYL1, DCDC2, BCKDHB, GEN1, GPC6, NUF2, JADE1, SLC9A3, IFIT1, MXD4, BBS9, FANCD2, SNAP23, SUCLG2, TBC1D17, G2E3, ETV1, DMD, COX18, PACS2, ATG10, PEX11A, MID1, TIPE1, BCL3, EXOC4, UBA7, PARD3B, BIRC5, PTGFR, ARL15, MBNL2, EFHC1, STON1, TUBGCP6, RBL2, NEIL3, AHRR, ZER1, LIX1L, SMC2, MPST, PLK1, DLGAP5, ANLN, GTF2IRD1, ZRANB3, ENTREP3, NPHP1, DNAAF10, CORO6, SFI1, JAM2, SLC17A5, CALCOCO1, PDE4DIP, CACNG7, ALPK1, ASB13, CEP70, LMBRD1, CCL2, FBXW9, ZNF404, TGFB2, CPED1, JMY, NCAPG2, MAP2K5, SEMA6C, IL34, DOCK1, OXTR, NCAPH, CHD3, SLC1A1, BKGD, SHFL, USP44, SLC18B1, SLC12A8, DHTKD1, SORBS2, RALGPS2, TCP11L2, FBXO36, MRPS27, RSBN1, DMAC2L, RHPN1, PIEZO2, MANEA, DRC10, CDCA2, ADAMTSL1, RHNO1, SLC25A27, EVI5L, BTD, PECR, TMTC4, PBXIP1, KIF14, HMMR, ANP32A, CCNG2, PAN2, TMTC2, COL12A1, PHKB, PLEKHO1, NOVA2, C1RL, METAP1D, GTPBP2, ASPM, IQCH, CYTH2, KIF18B, DDX17, NOSTRIN, SWT1, ACBD7, CDKN2C, PCDHB10, MAGED1, CFH, TBKBP1, MUC1, SCN9A, RACGAP1, PDE7B, SPC24, DBF4B, SAPCD2, BTBD2, SPC25, RNF123, ECT2, KIF11, LANCL1, SPATC1L, BABAM2, TRAPPC9, DTNA, ARL6IP5, RUFY1, CCNA2, PXK, IQCK, ALDH16A1, KDM5B, NTNG1, RBMS2, ZKSCAN3, FAP, TXNIP, ATG4C, DENND2A, CTIF, KIF23, ATM, CPM, MYPN, LRRIQ3, ZNF627, ARHGEF6, GULP1, RARB, NRK, ZNF554, CNRIP1, PPIL2, RTKN2, TCTN2, TFPI, SLITRK3, GTF2IRD2B, MCCC1, MYOF, MEX3A, SLC44A2, CACNG4, CCDC163, P2RY6, SKA3, HSD17B11, NPAS4, DEPDC1B, SLC4A8, PPARA, GAS2L3, GNG7, ME3, AFAP1L1, PIANP, LRRC8D, RPH3AL, STRADB, ABCB8, PRKD1, ALDH6A1, PHF23, SMARCA1, IFT140, DPYD, ARHGAP12, ERCC6L, RWDD2A, CKS2, WIPI1, EXPH5, TRIM62, FBXO9, LRRC27, TPM1, NEK2, ADAM21, SEMA3E, ZNF714, VWDE, GLRB, CCDC191, SDK1, DCAF8, INTU, ERLEC1, PAQR8, KYAT3, PARPBP, CETN3, COA5, CBX5, C1QTNF6, LRTOMT, ARHGEF39, NECAB1, PARP4, SH3PXD2B, TESMIN, PPP1R3E, ZMYM1, ARMCX2, ARHGAP19, OR2I1, THAP8, BRD8, CYP1B1, ARPIN, RUMY1, BCAM, DCAF6, KIF2C, METTL4, SPMIP4, CC2D2A, RCN3, TMEM44, ZSWIM1, CSAD, SLC38A6, SPATA17, HID1, TDRKH, PPP2R5C, LEPR, CCDC30, ATOH8, TXK, PATJ, FOXO4, YPEL1, GRK5, MAVS, LRP8, ADAMTS12, MED25, NDC80, PPM1H, LAMA3, RAB5B, ZC3H12B, XRCC2, HECW1, DNAH5, CARF, GOLM2, STXBP4, MELK, AMN1, C1QTNF3, TMCO4, CLIP4, NUDT16, PKN3, GATB, CCDC146, NFE2L3, CDCA8, BAHCC1, LRRIQ1, ANTXR1, XRCC4, FANCL, RIMS3, C22orf39, DLG3, BBOF1, GYG2, SUN2, TMBIM4, SOX12, TBC1D9B, GBP2, CDCA3, DBF4, TMEM187, CCDC80, TGIF2, VAMP4, TECPR1, FBXL17, TMEM184A, SKA1, L1CAM, TAF8, GRIPAP1, UACA, PAAF1, WDR19, KIF18A, ZFYVE28, CAMKMT, BMF, OBSL1, MKS1, RNF170, OMA1, PCBD2, POC1A, PLIN3, CKAP5, IFT122, SLC29A2, BBS2, NLGN1, DISC1, BDH2, FILIP1L, TENM2, GABRE, BTN3A2, CCDC102B, FZD2, DACH1, PAX6, KIF4A, EEFSEC, GPR176, GLIS1, PIGZ, COL5A2, FBXO43, MYLK, DNALI1, SMC4, ZNF117, ZNF512, TOM1L2, E2F5, ZSCAN16, ADAM22, KNL1, CD37, TEKTIP1, KIF7, PIF1, L3MBTL1, DLG4, TCTN1, PAK3, CYB5R5, ZBTB3, TMEM107, SAMHD1, CEP112, LZTFL1, ORAI2, DNAAF11, FAM20C, VPS45, ACSF2, ARL14EPL, RECK, SYTL5, ODAD2, ATF6B, AGAP2, ARL6IP1, NLRC5, PLK4, FAM117A, GALM, OCLN, C4orf33, HP1BP3, EVA1C, DYNC2LI1, NBR1, TMT1A, ERCC2, NALCN, JHY, DNAH6, IQSEC2, XRCC1, DNM1, NEGR1, HYLS1, HDAC6, SAMD12, IFT74, LZTS3, ZNF519, MTERF2, SCD, PBX2, DEPDC1, H6PD, ZNF608, GBP4, MEGF6, MIS18BP1, TBC1D5, STK33, TLL1, ZNF555, CMKLR2, SGO2, RGS9, PDE1C, SIPA1, MLPH, RECQL5, NOVA1, SRPX2, ABCA3, CDK15, TLCD2, SATB1, CAPS2, GLI2, ELOVL6, AGL, CD47, SLC38A10, SPN, ARL17B, EFHC2, FBXW8, DPY19L3, CFL2, SHCBP1, PIGN, PRC1, TRIM6, OSBPL7, CCDC18, TTC3, APOL1, AP2A1, STS, FCSK, HEXIM2, ARHGAP18, GBP5, CAB39L, TRIM69, HERC4, ATF7IP, CCDC150, SLC9A9, SALL2, FBXO5, ANPEP, MMACHC, WASHC2C, VPS35L, HEXD, COG5, FAABTP, WDR31, NREP, DBP, RHOBTB1, MYO7B, MEST, C5, D2HGDH, CDC20, ATP7B, ADAM28, RALGPS1, SLC66A3, CREB3L1, CCDC77, CHN1, GRAMD1C, PIERCE1, SPDL1, FAM114A1, MAGI1, SIM1, JPH2, SNPH, DRC2, C17orf100, CCDC138, SLIT2, SCLT1, SMYD3, HJURP, CRTC1, EDIL3, MYH14, ST6GALNAC5, ZNF500, RTL3, PCDHB14, NCAM2, MKI67, PEX11B, KDM4D, REPS2, ZC3H6, BRCA1, KLHL24, CAPN5, SLC25A23, ARHGEF1, GPR173, CDK19, PC, LACTB, PINK1, SLC25A35, GEMIN8, BUB1, NIPSNAP1, AURKA, DLX4, RPGRIP1L, MAP7D3, NFKBID, EGF, CLCN6, WFS1, SEC31B, LAMA5

Column: Table1.xlsx-S6-Unnamed_4
Caption: Click here for additional data file
Genes (1250): EIF2B1, IFT52, RTN4RL2, KLF17, CEP43, RPAIN, CCDC154, SIRT4, NOX5, CHRNB1, ID4, JTB, DDO, CNN1, GALK1, ANAPC16, COQ5, KATNAL2, FZD7, BCKDK, RABAC1, TEDC2, TMEM14B, ANKLE1, POU5F1, NRSN2, CYS1, KATNB1, ARMH1, HOXB8, PLEKHJ1, HPF1, BEX3, IFTAP, ETFDH, PDLIM2, SS18L2, TPRA1, PTGES, SSNA1, ARMC6, SLC35A1, MTRF1, USP5, KBTBD11, ARMCX3, TUBA4A, LPCAT4, TNFRSF9, B9D2, GIP, ANKRD10, SLC35B2, PSEN2, MCRS1, IRAK3, KIRREL3, C1S, NIPSNAP3A, MIEN1, MEOX1, TCEAL4, PSMG4, DBI, TMEM42, STUB1, AKR1A1, SIRT5, PSMB10, CA8, MAD2L1, POU6F1, KHDC4, FBXL15, PPA2, OASL, CACNA1G, IL17RC, KCTD17, TCIM, SLC35D2, ARHGAP33, FOXD4L1, NUTM2B, SLC2A6, CLCNKB, NR1D2, SSPN, LONP1, SREBF1, TPM4, RTL8C, STX4, ARMCX1, SLC38A4, CXCL6, SP140, LTB, CNIH3, LARP7, CRY1, ANXA6, TIMM13, NFU1, GSTA4, QPCTL, LAMTOR5, ERVW-1, TLE6, MFSD11, PDIA4, PDE6D, AKR1B1, MAP3K8, TMEM217, C8orf88, SLC9D1, FOXG1, NME4, GRHPR, PPP1R35, CDH5, NCF2, LCA5L, WDR13, MINAR1, IDH3G, BIRC2, TSPAN15, METTL25B, HSF4, TTC32, WFIKKN1, CITED4, MIIP, NPAS3, KIF9, PPFIA3, CLIC6, HSD11B1L, SHLD1, ECSIT, TRAPPC1, MAF1, DHRS4, SERINC2, PNRC1, PARVB, UBE2L6, ARL16, CDK10, PEPD, NPM3, CLIC2, TMEM269, IGFN1, ZNF358, GSN, HSD17B6, OR2T8, C6orf141, PARK7, FDPS, NDUFB6, STX1B, GABARAPL2, NSMCE1, ATP5PO, TSPAN18, MAFK, HSPE1, RHBDL3, ENGASE, HPS1, YBEY, SYNGR1, CAT, NPIPB15, ECI2, TMEM147, TMEM169, SCARA3, RHBDL1, HTATIP2, FAM216A, IL11RA, C3, PGLS, CFAP36, HSPB1, NDUFS2, MYOCD, UHRF1, TMEM120A, UBOX5, ANAPC11, SNX17, GPR162, HMCES, GLIPR1L2, NMRAL1, TMEM123, PGP, REEP6, CLSTN3, PRAF2, UNC50, CPA4, VAT1, MOGS, MVB12A, CCDC28B, CSTPP1, TSR3, TRAIP, DTYMK, VKORC1, METTL3, CNPY4, TLX2, UBL5, DNAL4, PCSK1N, GSDMB, P3H3, NDUFB10, ASIC3, FSD1, NMRK1, SCRN2, TMEM14C, H3C6, ERG28, LSM5, SAP30L, ATP5IF1, SAMD14, SNORC, ZNF837, LMAN2L, OLR1, TP53, CFAP119, SLC33A2, RCCD1, KAT8, FBXW4, CABLES1, PPIL6, POLD1, GNMT, IFT57, CATSPERE, EBPL, ZC3H12D, PLGRKT, ABI3, ID1, NME7, STX8, CD14, PMM1, STAC3, STX10, STMP1, THBS3, ATXN10, CWF19L1, OTUB1, C6orf58, SH3GLB2, BEND6, KIAA0319, MIPEP, TRIP13, TSFM, VNN1, FBLIM1, STARD4, C5orf34, TRIM16, RBBP7, C11orf68, STYXL1, CFI, NES, SMIM11, CD151, ANTKMT, GPX3, PEMT, TEF, ECI1, CCDC57, SNAPC5, GLIPR2, COX8A, ZNF546, DHRS4L2, ATP5MC2, HOXA3, SPATA24, PTGER2, ARL6IP6, ZNF385D, NR1H3, SAP30, PIGQ, FAM167B, UBE2S, DNAI4, ARLN, FBXO10, TSPO, NDUFS8, LDOC1, CYP2U1, SNF8, GFAP, RABEPK, CHCHD1, HMGB2, IMPA2, PFDN6, GCA, TRABD, PECAM1, SRSF5, ACTG2, KCNAB3, APCDD1L, RMI2, HIGD2A, DNM3, TMEM69, ZSWIM7, STK16, SHARPIN, GXYLT2, ACTR1B, PTGES3L, RNF5, CHMP2A, WBP1, TTLL9, VMA22, TMEM132D, PRSS16, C5orf15, ZCWPW2, TMEM230, PIGBOS1, CDA, UCP3, SRR, NOG, MMP7, FNDC11, H2BC17, GSTK1, CAVIN3, QTRT1, SMIM30, ZNF830, PCED1B, RFC4, DNASE1L2, ATP10B, PGCKA1, PIK3IP1, CENPK, BABAM1, GNPTG, PJVK, H2BC5, SYMPK, SVIP, NPEPL1, MAP3K7CL, PSMD10, APEH, COA3, CHEK2, DPP4, SPEG, H2BC11, ITGA7, EFCAB11, MZT2B, TMEM38A, PAQR6, CZIB, GBP1, RWDD2B, POLR2J, AGBL5, DHRS11, EXD3, AKTIP, SPAG7, PMF1, DCAF4, IP6K3, CCDC102A, RND2, FIS1, ACTR3C, SLC2A12, FIBP, TMEM60, TMUB2, ERGIC1, ITGB3BP, DRC12, BRI3, PLD2, KRT18, RDH11, ELP5, MCOLN1, RPRD1A, SWSAP1, HOOK2, MED11, ROGDI, ADGRB2, HSCB, C5orf46, FGF1, IQCE, ARL4A, ANXA1, RAPGEFL1, COMMD4, ARL2, ZNF251, CCDC85C, EBP, MYL9, CENPH, LOXL1, MUS81, SREBF2, NUTM2A, CENPT, IRF3, ZNF580, DHRS7B, ADRA1B, ZFP2, NTHL1, AMY2B, VPS9D1, BAD, LDLR, GARIN1A, SAMD10, BIN3, DHRS1, PYROXD2, RSAD1, TPGS1, SLC39A13, DUS2, WASHC3, PPP1R1B, PGS1, STAP2, COL15A1, LFNG, SORD, MORN2, TSPAN2, PEX6, NAT14, TSEN15, GMPR2, NAXE, DYRK4, H2AX, IQUB, LAMTOR4, DCXR, C1orf56, CCDC88B, ING4, TANK, YIPF2, IGIP, CUTC, DHFR, SUPT3H, ETFB, CLTCL1, DCAF11, VAC14, C3orf18, HDGF, MITD1, SURF1, CCDC28A, PTMS, SCX, PFN2, MRPL48, EFEMP1, FLYWCH2, REEP5, RUVBL2, SPIN2B, RP1, PDLIM7, MAGI2, HAGH, LUM, SAMD4A, U2AF1L4, DAPK2, TLR2, RSRP1, RAB24, CLMB, ENDOG, HACL2, ECH1, SIGLEC15, TST, RFXANK, ACAT1, LIN52, SHISA4, POMT1, DNTTIP1, COQ2, P2RX4, CCDC170, DBN1, SIRT3, SRI, MRPS14, NUDT16L1, CLEC2D, TMEM126B, UQCC3, NOXA1, B3GAT3, SH3RF3, ZWILCH, SCP2, MISP, GSTZ1, TRNP1, CASP9, SLC25A1, P2RX7, NPDC1, ZNF48, KIAA0825, PSMB9, VEGFB, AMH, SLC35F3, THEMIS2, MECR, ING5, RFNG, MVD, BPHL, IKBKE, RAD21, HDGFL2, SH3BP1, MPG, MRPL24, MFSD1, POLA2, ACOT8, ERMAP, FARS2, BORCS6, ARL3, P4HA1, AKR1C3, SMYD2, TTLL11, NXNL2, VASH1, CA9, TCAP, SLC45A3, DECR1, FCGRT, TMEM91, CTSF, JPT1, AIFM1, RARRES2, RPL22L1, RAB13, ARFRP1, C12orf60, PGM1, INO80E, PARP8, RPUSD3, CCDC167, ATP5MF, FMO3, NUTM2D, PPP1R7, TMEM156, CHCHD6, METTL23, FAM149B1, DNPH1, EIF2B4, RLN2, MRPS33, PSME1, PIR, SLC35B3, TRADD, IL18, TRAPPC6A, KYAT1, TRIOBP, B9D1, IFITM1, DPH5, HMGN3, SLC39A11, TRPM2, B4GALNT4, KRT7, MEIS3, PTPA, DYNLT2, LDHA, ENDOV, TSTD3P, EPHB2, TUBB, TMEM52B, LOXL3, TMEM160, PNKD, ACO1, TPM2, CREB5, DPAGT1, LENG8, HSPA5, CD9, TRMT61B, CIART, CCL7, EVL, POLN, HSP90B1, RUMY4, TIMM17B, MAP4K2, IL4I1, CAPS, CDCA5, PCED1A, WDR54, PTGR1, PMPCB, TRIM41, NFKBIL1, LNP1, SLC38A12, MFSD12, ARL14, SSU72, TMEM240, SNCAIP, RBM47, NUDT2, ISOC2, CEBPD, HMBS, GTF2H5, TCEA2, C1orf216, ATP5F1A, IAH1, CDK5, COMMD8, CAPZB, SARDH, MPLKIP, DDAH2, LIN9, MRPL28, ACOT13, HAGHL, MIS18A, MYL6, CTSO, TCEAL3, UQCC2, GTF2IRD2, HES7, IMMP2L, COPS6, TRAPPC13, HLA-DMB, MACROD1, DENND10, GCDH, GRK6, LTBP2, LARP6, PAX8, GATD1, KPTN, CRELD1, TCF25, IDI1, CPT1C, CDC42EP5, ZNF726, RGL2, SHF, POLR3GL, ALDH4A1, THAP10, THYN1, ZNF185, FKBP1B, TUBB2B, RASSF9, TMEM219, ENPP2, FASTK, NUP35, SFXN5, PHYKPL, LRSAM1, ARTN, YIPF5, TMEM150A, C1QTNF2, ACTR3B, EFEMP2, NBDY, NUDT1, NUTM2F, ZHX2, HHIPL2, PRR7, SMKR1, NT5E, CSPG5, TMEM25, NDUFA2, FLOT1, RHOU, DMPK, EIF2D, POLR3E, ALDH2, SMS, CREB3L4, ENSA, RRAS, FOXRED1, ANKRD16, ZNF784, PTOV1, H2AC6, FLI1, KLC4, SMIM19, CD99L2, PDIA2, RNLS, DHRS3, TXNRD2, MMP24OS, CHCHD5, CDC26, MYOM1, AOAH, COX6B2, UBXN6, SIGIRR, FKBP8, ROMO1, JUP, COQ10A, DPCD, ZNF428, COL16A1, CFDP1, ACAT2, GSDMD, DYNLT1, CPNE1, NSUN7, LUC7L3, PMVK, TSPOAP1, SERPINB6, SPATA1, WNT16, NDUFAF3, GAS2, CDK7, PRSS23, ARGLU1, TRMU, SMPD2, JDP2, ZNF581, OTOGL, CYB561A3, UROD, AMPD2, AZIN2, SYNGR2, NAGLU, HOXB9, MRPS34, ESCO2, CSDC2, WASF1, THAP2, DNAI7, KCNE5, MTX1, RPS6KL1, NDUFB7, COMMD9, FAM234A, LSM4, CENPN, MYZAP, BST1, AP1G2, TGFBI, PCSK4, TMEM132A, TADA3, CCNA1, COL24A1, PPP1R12C, GMPPA, DPM3, NAGPA, TSNAXIP1, AAAS, CYBA, PLEKHG4B, PRKAG1, GAA, ALPK2, NAPRT, SPSB2, GRIK5, TMEM256, TRPC1, PTRHD1, NEK11, FBXO17, DMAC1, IFI27L2, STK32C, ACSS2, GRIK1, PPIH, CCDC106, PIH1D1, OSCAR, ROS1, FBXO15, RILP, PABPN1, MMP2, ASIC1, DNASE1L1, TSEN34, HAPLN3, SNAPIN, TMOD1, ASF1B, ZCCHC24, TRIB2, ATAT1, SUMF1, CFD, C14orf93, SMDT1, CLDN3, CCDC107, ROBO3, NUP37, ADISSP, MRPL33, ZNHIT1, GJC2, TXNDC15, GALNT10, NICOL1, SLC25A10, FOXD4, MICOS13, PPP1R16A, UBAC2, RNF7, PGAP3, MYH15, GGPS1, RANGAP1, RTN2, TMEM45A, SLCO2A1, TMSB4X, TMEM119, BEX1, RABL6, BCL2L12, GNB1L, ALG8, SLC22A4, C20orf96, ZBED11, PFKM, MOV10L1, PDGFRL, CNPY2, ARHGDIB, DIMT1, KLRC2, RILPL2, SHMT1, C6orf132, NDUFB1, CTXN1, ADM5, HNRNPH2, ODAD3, PLEKHA4, ACOX3, ADAM8, CPNE7, MMAB, DPY30, IFIH1, SLC75A1, NUDCD2, IFIT2, PIMREG, FGF17, CDC42EP1, TMEM9, SLFN5, XKR4, ZSCAN5A, NYAP1, ATP5F1C, GSTM4, BHLHE41, VCF2, LSM10, SOD2, OGDH, SLC26A4, CUTA, MYL6B, NDUFA1, HMG20B, OXLD1, MPDU1, FYB1, ARSA, GLRX, IFT20, OSCP1, SLC50A1, CYB5A, PABIR2, HCFC1R1, PNPLA4, GGT5, SLC29A4, MSRB2, CORO7, TMEM14A, SNRPN, TMEM242, DAW1, SVBP, NARS2, HMGN5, DALRD3, COMMD3, ST6GALNAC3, EMC9, MPP4, FUZ, MRPS21, COPZ1, PTPRN, TM7SF2, AIG1, HEBP2, ZBTB12, MIF4GD, MX2, GEMIN2, PALM, MND1, PIN4, BBIP1, FGGY, SLC25A4, LIMD2, OSBPL5, ICAM5, SDF2L1, FAM229B, HOXA1, KRCC1, UQCR10, PDHB, PTDSS2, EBF4, SERPINB1, SLC22A3, GALNT6, CUL4A, THOC6, GLYCTK, HEMK1, CCDC157, PLCB3, RIDA, PIN1, OGFOD3, ANKS3, DXO, UBE2C, SIX4, POP5, RPA3, ZNF771, OCEL1, RASGRF2, TMEM129, MRPS24, TMEM175, SLC45A1, TMEM232, FAHD2A, PDK4, UBA3, PPARG, PIWIL2, FIBCD1, KDELR3, UQCRC2, CHCHD7, INSIG1, ZDHHC1, RBM8A, FDFT1, KLHDC4, ATP2A3, MSMO1, PPM1M, ASPHD1, ZBTB22, NDUFB5, CYB5D2, HR, PRMT2, SLC25A43, DUT, WDR97, PCID2, TSLP, DHRS12, TWIST2, PIERCE2, DHCR7, TUBA1C, AJUBA, SFXN3, ZNF174, DNAAF3, WFDC3, WRAP53, ARV1, DCTN2, SH2B1, SNRPA, LHPP, TXNDC12, FKBP3, GHDC, PPOX, KRT10, ELF3, ALOX5AP, NUP107, H2AJ, H2AZ1, BMERB1, CKS1B, HEXIM1, ZNF579, GPRIN3, SLC12A5, RGS11, SWI5, OPN3, HAUS8, NRTN, GABARAPL1, ALG14, KLHDC2, URM1, GMDS, GLRX5, PLGLB1, ASB9, KIFC2, DTX3, LYG1, FADS2, LY6G5C, LPCAT2, PNKP, UBE3D, IFI35, POLR2J3, ROBO4, PKN1, PRKAR1B, CCDC24, PPM1F, CDON, CCDC92, CCDC40, FAM229A, CBX3, STMN1, AKR7A3, XTBD1, HAUS5, SLC44A5, FN3K, DNAJC19, MYL12A, TPGS2, ATG7, ZCCHC18, UBXN11, APOE, FKBP7, THY1, FBXO48, PCCA, SCG2, REXO2, BET1, TMEM205, MPV17, C15orf40, ZFTRAF1, ZNF8, ALX4, ZNF653, HACD1, GSTM3, MOXD1, MRPL43, NSMCE4A, DRAP1, PHF19, NAA38, ZCRB1, HIKESHI, EFNA1, RANGRF, AP1M2, GALT, C1orf54, SARAF, COMMD6, C1GALT1C1, NUBPL, NDUFB3, CHTF18, SOWAHD, H4C8, PIGU, CCDC25, CCM2, SRSF3, FAHD2B, SSTR2, VPS29, ITGAE, PIP5KL1, MAP2, EPM2A, UFC1, SLC2A11, C4orf46, ISCA2, SCAND1, SDR39U1, ID3, IFI27L1, TMEM218, TAGLN, VAMP2, MSC, MTCH2, ATP5MC1, PRDX5, PICK1, DACT1, CTF1, BEAN1, NDUFV1, GPSM3, LAPTM4A, DBNDD1, SHISAL1, HTRA1, ASAH1, IL18R1, TLE2, CISD1, FAM162A, CADM3, MTFR2, ANKDD1A, CCNB3, MYPOP, DNAAF2, C1orf53, GLS, ALKBH7, CUEDC2
